Paper: PMC10940518
Source: Rummagene, which extracts columns of genes from supplementary tables. Genes are given as human symbols even where the study used another organism, and not in the table's order.

Column: fphar-15-1352222.nxml-TABLE_1-Gene
Genes (5): DDIT3, ATF4, IL6, XBP1, RPL27
